Paper: PMC8983541
Gene lists read by software from the paper's tables and supplementary files (Rummagene). Names were converted to human gene symbols, whatever the organism studied; row order is not kept.

Column: v1.xml-Table_1-Gene
Genes (14): MTNR1A, PCED1B, WDR88, KCNJ6, TENM2, UNC45A, PDE1C, ADARB2, ATP6AP2, OR4K15, SPHKAP, CCL16, SPATA31F1, CEP131
